Paper: PMC4958622
Source: Rummagene, which extracts columns of genes from supplementary tables. Genes are given as human symbols even where the study used another organism, and not in the table's order.

Column: fcvm-03-00025.nxml--Genes
Caption: and their assembly factors, mitochondrial tRNAs, rRNAs, ribosomal proteins, translation factors, mtDNA maintenance, and CoQ**1**  Mitochondrial diseases frequently associated with cardiomyopathiesSubunit mtDNA genes: MTND1, MTND2, MTND4, MTND5, and MTND6Subunit nDNA genes: NDUFV1, NDUFV2, NDUFS1, NDUFS2, NDUFS3, NDUFS4, NDUFS6, NDUFS7, NDUFS8, NDUFA2, NDUFA11, NDUFAF3, NDUFA10, NDUFB3, NDUFB9, and NDUFA1Assembly genes: NDUFAF2, NDUFAF4, NDUFAF5, NUBPL, NDUFAF1, FOXRED1, and ACAD9Subunit genes: SDHA and SDHDMTCYBSubunit mtDNA genes: MTCO1, MTCO2, and MTCO3Subunit nDNA genes: COX6B1Assembly factors: COX10, COX14, COX15, COX20, SCO1, SCO2, COA3, and COA5MTTKMTTL1TYMPCOQ2, COQ4, COQ6, COQ7, COQ9, ADCK3, PDSS1, and PDSS2TAZDNAJC19TMEM70AGKFXN
Genes (7): AGK DNAJC19 FXN MT-CYB TK2 TMEM70 TYMP
